Paper: PMC9126928 (part 2 of 5)
Source: Rummagene, which extracts columns of genes from supplementary tables. Genes are given as human symbols even where the study used another organism, and not in the table's order.

Column: 41421_2022_394_MOESM8_ESM.xlsx-SC1-Age_Differentially_Expressed_Genes_DEGs_of_HFs_were_Identified_by_Function_FindMarkers_of_Seurat_R_Package_Using_Wilcox_Method_log2FC_0_05_pct_0_2
Caption: hair graying comparisons (F62W-vs-F62B and F31W-vs-F31B) in most cell populations (Supplementary Fig. S4d, Table S**7**)  Supplementary table S7
Genes (2492): AAMP, ABCF1, ABI1, ABRACL, ABT1, ACAA1, ACADM, ACAT1, ACAT2, ACO2, ACP1, ACTB, ACTN1, ACTN4, ACTR10, ACTR1B, ACTR3, ACYP2, ADAM15, ADAR, ADD3, ADGRL3, ADH5, ADI1, ADIPOR1, ADIRF, ADK, ADNP, ADRM1, ADSS2, AFG3L2, AGPAT2, AHDC1, AHNAK, AHNAK2, AHR, AHSA1, AIMP1, AK1, AK2, AK3, AK4, AK6, AKAP9, AKR1A1, AKR7A2, ALDH2, ALDH3A1, ALDH3A2, ALDH7A1, ALDH9A1, ALDOA, ALG13, ALG14, ALG3, ALG5, ALKBH2, ALKBH3, ALKBH5, ALKBH7, AMD1, ANAPC10, ANAPC11, ANAPC13, ANAPC15, ANAPC16, ANAPC5, ANGPTL2, ANKH, ANKRD11, ANKRD12, ANKRD9, ANP32A, ANP32B, ANP32E, ANXA1, ANXA2, ANXA3, ANXA4, ANXA5, ANXA7, ANXA8, ANXA8L1, AOPEP, AP1S1, AP2M1, AP2S1, APCDD1, APEX1, APH1A, APIP, APMAP, APOBEC3C, APOC1, APOE, APP, APPL1, APPL2, APRT, AQP3, ARF1, ARF3, ARF4, ARF6, ARFRP1, ARGLU1, ARHGAP24, ARHGDIA, ARHGEF35, ARID5B, ARL1, ARL16, ARL2, ARL3, ARL4A, ARL4D, ARL6IP1, ARL6IP4, ARL6IP5, ARL6IP6, ARLN, ARMC10, ARMCX1, ARMCX3, ARMCX6, ARPC1B, ARPC2, ARPC3, ARPC5, ARPC5L, ARRDC1, ARV1, ASH1L, ASMTL, ASNSD1, ASS1, ATF3, ATF6B, ATG3, ATOX1, ATP1A1, ATP1B1, ATP1B3, ATP2A2, ATP2B1, ATP5F1A, ATP5F1B, ATP5F1C, ATP5IF1, ATP5MC2, ATP5MC3, ATP5ME, ATP5MF, ATP5MG, ATP5MK, ATP5PB, ATP5PD, ATP5PF, ATP5PO, ATP6AP1, ATP6AP2, ATP6V0B, ATP6V0D1, ATP6V0E1, ATP6V1E1, ATP6V1F, ATP6V1G1, ATP6V1H, ATRAID, ATRX, ATXN10, AUP1, AURKAIP1, AVPI1, B2M, B4GALT1, BABAM1, BAG1, BAG6, BAIAP2, BANF1, BARX2, BAX, BAZ1A, BAZ2B, BBLN, BBX, BCAP31, BCAS2, BCCIP, BCL11A, BCL11B, BCL7C, BCLAF1, BEX2, BEX3, BEX4, BIN3, BLOC1S4, BLVRA, BLVRB, BNIP2, BOC, BOLA1, BOLA3, BPTF, BRD2, BRD3, BRD4, BRI3, BRIX1, BRK1, BRMS1, BSDC1, BTF3, BTF3L4, BTG1, BTG2, BTG3, BUB3, BUD23, BZW1, BZW2, C11orf58, C12orf57, C12orf75, C14orf119, C15orf40, C15orf61, C19orf33, C19orf53, C1D, C1QBP, C1QTNF12, C1orf122, C1orf35, C5orf15, C6orf132, C6orf62, C8orf33, CA11, CACYBP, CALCOCO1, CALD1, CALM1, CALM3, CALML3, CALML5, CALR, CALU, CAMTA1, CAND1, CANX, CAP1, CAPG, CAPN2, CAPNS1, CAPNS2, CAPRIN1, CAPZA1, CAPZA2, CAPZB, CARD16, CARD18, CARHSP1, CARS1, CASP1, CASP4, CAST, CAT, CAV1, CAV2, CAVIN1, CAVIN3, CBR1, CBX1, CBX3, CBX5, CCAR2, CCDC12, CCDC124, CCDC186, CCDC25, CCDC34, CCDC59, CCDC6, CCDC90B, CCL2, CCN1, CCN2, CCNB1IP1, CCND1, CCND2, CCNDBP1, CCNH, CCNI, CCNL1, CCS, CCT2, CCT3, CCT4, CCT5, CCT6A, CCT7, CCT8, CD109, CD151, CD164, CD44, CD59, CD63, CD81, CD82, CD9, CD99, CDC123, CDC26, CDC37, CDC42, CDC42EP1, CDC42EP4, CDCA7, CDCA7L, CDH1, CDIP1, CDK10, CDK4, CDK5RAP3, CDV3, CEBPB, CEBPD, CEBPG, CEBPZOS, CERS4, CERS6, CES2, CETN2, CFAP20, CFAP251, CFAP298, CFAP68, CFL1, CFLAR, CGNL1, CHCHD1, CHCHD10, CHCHD2, CHCHD5, CHCHD7, CHD1, CHD4, CHD7, CHD9, CHI3L1, CHID1, CHLSN, CHMP1A, CHMP1B, CHMP2B, CHMP3, CHMP4B, CHMP5, CHST12, CHST2, CHTOP, CHURC1, CIAO2B, CIAPIN1, CIB1, CIDEA, CIRBP, CIRSR, CISD1, CITED2, CITED4, CKAP4, CKB, CKMT1B, CKS1B, CLCA2, CLDN1, CLDN20, CLDND1, CLEC11A, CLIC1, CLIC3, CLIC4, CLIP1, CLK1, CLMB, CLNS1A, CLPP, CLPTM1, CLSTN1, CLTA, CLTB, CMC2, CMPK1, CMTM6, CNBP, CNDP2, CNIH1, CNIH4, CNN2, CNOT12, CNOT2, CNOT7, CNPY3, COA1, COA3, COA4, COASY, COL17A1, COL7A1, COMMD1, COMMD2, COMMD3, COMMD4, COMMD6, COMMD7, COMTD1, COPB1, COPE, COPS2, COPS3, COPS4, COPS5, COPS6, COPS8, COPS9, COPZ1, COPZ2, COQ4, COQ9, CORO1B, CORO1C, COX11, COX14, COX20, COX4I1, COX5B, COX6C, COX7A2, COX7A2L, COX7B, COXFA4, COXFA4L2, CPNE1, CPSF6, CRABP2, CREG1, CRELD2, CRIM1, CRIP1, CRIP2, CRLS1, CROT, CRTAP, CSNK1A1, CSNK2B, CSRP1, CST6, CSTA, CSTB, CSTF1, CSTF3, CTNNA1, CTNNAL1, CTNNB1, CTNNBL1, CTNND1, CTSB, CTSC, CTSD, CTSK, CTSL, CTTN, CUEDC2, CUL4A, CUTA, CWC15, CXADR, CXCL14, CXCL16, CYB5A, CYB5B, CYB5R1, CYBA, CYBRD1, CYC1, CYCS, CYP1B1, CYSTM1, CYTH2, DAAM1, DACH1, DAD1, DAPK2, DAPL1, DARS1, DAZAP1, DAZAP2, DBI, DBNL, DCAF13, DCAF6, DCAF8, DCTN3, DCTN6, DCTPP1, DCXR, DDAH2, DDB1, DDB2, DDIT4, DDOST, DDR1, DDRGK1, DDT, DDX1, DDX17, DDX18, DDX24, DDX27, DDX3X, DDX46, DDX49, DDX5, DEAF1, DECR1, DEF6, DEFB1, DEGS1, DEK, DENND2B, DENR, DERA, DGCR2, DGUOK, DHCR24, DHRS4L2, DHRS7, DHX29, DHX30, DHX36, DHX9, DKC1, DKK3, DLK2, DMAC1, DMAP1, DMKN, DNAJA1, DNAJA2, DNAJB1, DNAJB11, DNAJB2, DNAJB4, DNAJB6, DNAJB9, DNAJC15, DNAJC19, DNAJC2, DNAJC21, DNAJC4, DNAJC7, DNAJC9, DNTTIP2, DPM1, DPM3, DPP7, DPY30, DPYSL3, DR1, DRAM2, DRAP1, DSC2, DSG1, DSG3, DTD1, DTYMK, DUSP1, DUSP18, DUSP23, DUT, DYNC1H1, DYNC1I2, DYNC1LI1, DYNC2I2, DYNLL1, DYNLL2, DYNLT1, DYNLT2B, DYNLT3, EBNA1BP2, EBP, EBPL, ECH1, ECHDC1, ECI2, ECSIT, EDF1, EEF1A1, EEF1AKMT2, EEF1B2, EEF1D, EEF1E1, EEF1G, EEF2, EFHD2, EFNA1, EFNA4, EFNB1, EFNB2, EFS, EGFR, EGR1, EGR2, EGR3, EHBP1, EI24, EID1, EIF1, EIF1B, EIF2A, EIF2B5, EIF2D, EIF2S1, EIF2S2, EIF2S3, EIF3A, EIF3B, EIF3D, EIF3E, EIF3G, EIF3I, EIF3J, EIF3K, EIF3M, EIF4A1, EIF4A2, EIF4A3, EIF4B, EIF4E, EIF4E2, EIF4EBP1, EIF4G1, EIF4G2, EIF4H, EIF5A, EIF5B, EIF6, ELAVL1, ELN, ELOC, ELOF1, ELOVL1, ELP2, EMC10, EMC2, EMC3, EMC4, EMC6, EMC7, EMC8, EMD, EMG1, EMP1, EMP2, EMP3, ENAH, ENOSF1, ENSA, EPC1, EPCAM, EPHB6, EPHX1, EPRS1, ERAL1, ERCC1, ERG28, ERGIC2, ERGIC3, ERH, ERP44, ESF1, ESYT1, ESYT2, ETF1, ETFB, ETFRF1, ETS2, EWSR1, EXOSC4, EXOSC6, EXOSC8, EXT1, EZR, F11R, FAAP20, FABP4, FABP5, FAH, FAIM, FAM133B, FAM13A, FAM162A, FAM167A, FAM174A, FAM177A1, FAM204A, FAM229B, FAM3C, FAM89B, FARP1, FARSA, FARSB, FASTK, FBL, FBLN1, FBXL15, FBXL3, FBXL5, FBXO3, FBXO32, FBXO7, FBXW7, FCGRT, FDPS, FDX1, FDX2, FEZ2, FGFBP1, FGFR1, FH, FHL1, FHL2, FIBP, FILIP1L, FIS1, FKBP1A, FKBP2, FKBP3, FKBP4, FKBP8, FLAD1, FLII, FLNA, FLNB, FLOT1, FLYWCH2, FNTA, FOS, FOSB, FOSL2, FOXC1, FRAT2, FRG1, FSCN1, FST, FTH1, FTL, FUNDC1, FUNDC2, FURIN, FXR1, FXYD3, FXYD5, FXYD6, FZD6, G3BP1, G3BP2, GABARAP, GABARAPL2, GABPB1, GALNT11, GALNT3, GALT, GANAB, GAR1, GART, GAS1, GATA3, GATA6, GATM, GBP1, GBP2, GDI2, GET1, GET3, GGCT, GGH, GGNBP2, GGPS1, GID8, GIPC1, GJA1, GJB2, GJB3, GJB5, GJB6, GLG1, GLO1, GLRX3, GLRX5, GLUD1, GLUL, GMDS, GNA15, GNAI2, GNAS, GNB1, GNB4, GNG12, GNG5, GNL1, GNL2, GNL3, GOLGA4, GOLGA7, GOLGA7B, GOLGB1, GORASP2, GPAA1, GPBP1, GPC1, GPI, GPNMB, GPR108, GPS1, GPX1, GPX2, GPX4, GRHPR, GRINA, GRN, GRPEL1, GRSF1, GSDMD, GSN, GSPT1, GSTM3, GSTO1, GSTO2, GSTP1, GSTZ1, GTF2A2, GTF2B, GTF2F1, GTF2F2, GTF2H5, GTF2I, GTF3C6, GTPBP4, GTPBP6, GUK1, GULP1, H1-10, H2AJ, H2AZ1, H2AZ2, H3-3B, H4C3, HACD2, HACD3, HADHA, HADHB, HARS1, HAT1, HAUS1, HAX1, HBEGF, HBP1, HDAC3, HDDC2, HDGF, HDHD5, HDLBP, HEBP1, HEBP2, HERPUD1, HES1, HES4, HEXB, HGSNAT, HIF1A, HIGD1A, HIGD2A, HIKESHI, HINT1, HINT2, HIPK2, HK1, HLA-A, HLA-B, HLA-C, HLA-E, HLA-F, HM13, HMG20B, HMGA1, HMGB1, HMGB2, HMGN2, HMGN3, HMGN5, HMGXB4, HNMT, HNRNPA1, HNRNPA2B1, HNRNPA3, HNRNPAB, HNRNPC, HNRNPD, HNRNPDL, HNRNPH1, HNRNPH2, HNRNPH3, HNRNPL, HNRNPM, HNRNPR, HNRNPUL1, HOMER1, HOOK2, HOPX, HP1BP3, HPF1, HPRT1, HR, HRAS, HSBP1L1, HSD17B10, HSD17B12, HSD17B8, HSP90AA1, HSP90AB1, HSP90B1, HSPA1A, HSPA1B, HSPA2, HSPA4, HSPA5, HSPA9, HSPB1, HSPBP1, HSPD1, HSPE1, HSPH1, HTATSF1, HTRA1, IAH1, IARS1, ID1, ID3, ID4, IDH3A, IDH3B, IDH3G, IDI1, IER2, IER3, IFI16, IFI27L2, IFITM3, IFNGR2, IFT20, IFT25, IFT27, IGBP1, IL10RB, IL17RC, IL20RB, ILF2, ILF3, ILKAP, IMP3, IMPA2, IMPDH2, ING2, INSR, INTS11, IP6K2, IQGAP1, IREB2, IRF1, IRF2, IRF2BP2, IRF2BPL, IRF6, IRS2, IRX3, IRX4, ISCA1, ISCU, ISM1, ISOC1, ISOC2, IST1, ITFG1, ITGAV, ITGB4, ITM2A, ITM2B, ITPA, ITPR2, ITPRID2, IVNS1ABP, JAG2, JAGN1, JAK1, JKAMP, JMY, JOSD2, JPT1, JTB, JUN, JUNB, JUND, JUP, KANK1, KARS1, KAT5, KATNBL1, KCMF1, KCNJ15, KCNK7, KCTD1, KDELR2, KDM1A, KGD4, KIAA1191, KIAA1217, KIF5B, KIF9, KLC3, KLF10, KLF4, KLF5, KLF6, KLHDC2, KLK1, KLK11, KMT5C, KPNA6, KPNB1, KREMEN1, KRR1, KRT10, KRT14, KRT15, KRT16, KRT17, KRT18, KRT25, KRT31, KRT35, KRT5, KRT6A, KRT6B, KRT6C, KRT8, KRT85, KRTAP11-1, KRTCAP2, KRTCAP3, KTN1, KXD1, LAD1, LAGE3, LAMC2, LAMP1, LAMP2, LAMTOR2, LAMTOR4, LAP3, LAPTM4A, LAPTM4B, LARGE2, LARP7, LCMT1, LDAF1, LDHA, LDLR, LETMD1, LGALS1, LGALS3, LGALS7, LGALS7B, LGALS8, LGR4, LIMA1, LIMK2, LITAF, LLPH, LMAN1, LMCD1, LMNA, LMO1, LMO4, LPAR6, LPP, LRATD1, LRPAP1, LRRC1, LRRC41, LRRC47, LRRC59, LRRC8B, LRRFIP1, LRRFIP2, LSM1, LSM10, LSM2, LSM3, LSM5, LSM7, LSM8, LSR, LTAP1, LTB4R, LTBP4, LY6E, LYPD3, LYPLA1, LYPLA2, LYPLAL1, LYRM1, LYRM4, MACF1, MACROD1, MACROH2A1, MAF1, MAGED1, MAGED2, MAGEF1, MAGOH, MALSU1, MAMDC2, MAN1A2, MANBAL, MAP1B, MAP1LC3B, MAP2K2, MAP2K3, MAP3K13, MAP3K8, MAP7D1, MAPK13, MAPK1IP1L, MAPK6, MAPKAPK5, MAPRE1, MARCKS, MARCKSL1, MAT2A, MATN2, MAX, MAZ, MBNL1, MBTPS1, MCL1, MCM3, MCM5, MCMBP, MCTS1, MCUR1, MDH1, MDM4, MEA1, MED10, MED11, MED19, MED21, MED28, MED30, MED4, MESD, METAP2, METTL26, METTL5, METTL9, MFAP1, MFF, MGST1, MGST2, MGST3, MIB2, MICOS10, MICOS13, MIEN1, MIF, MIMS2, MITD1, MKKS, MLEC, MLST8, MMAB, MMADHC, MMP24OS, MOB4, MORF4L1, MORF4L2, MORN2, MOXD1, MPC1, MPC2, MPG, MPHOSPH10, MPHOSPH6, MPLKIP, MPST, MPZL1, MRFAP1, MRPL1, MRPL11, MRPL12, MRPL13, MRPL14, MRPL15, MRPL16, MRPL18, MRPL19, MRPL21, MRPL22, MRPL23, MRPL24, MRPL27, MRPL28, MRPL3, MRPL32, MRPL33, MRPL34, MRPL36, MRPL37, MRPL4, MRPL40, MRPL41, MRPL43, MRPL47, MRPL48, MRPL50, MRPL54, MRPL55, MRPL57, MRPL9, MRPS11, MRPS14, MRPS15, MRPS16, MRPS18A, MRPS21, MRPS22, MRPS26, MRPS27, MRPS28, MRPS5, MRPS6, MRPS7, MRTO4, MSN, MSRB2, MT-ATP6, MT-CO1, MT-CO2, MT-CO3, MT-CYB, MT-ND1, MT-ND3, MT-ND4, MT-ND4L, MT-ND5, MT-ND6, MT1E, MT1X, MT2A, MT4, MTCH1, MTCH2, MTERF4, MTHFS, MTIF3, MTX1, MVB12A, MVP, MYADM, MYC, MYDGF, MYG1, MYL12A, MYL12B, MYL6, MYL6B, MYL9, MYLK, MYO19, MZT2A, N4BP2L1, N4BP2L2, NAA10, NAA20, NAA50, NACA, NAE1, NAGK, NAMPT, NANS, NAP1L1, NAP1L4, NAPA, NAPRT, NARS1, NASP, NAXE, NBDY, NBEAL1, NBL1, NCBP2, NCBP2AS2, NCK1, NCK2, NCKAP1, NCOA4, NCOR1, NDRG1, NDRG2, NDUFA1, NDUFA12, NDUFA13, NDUFA3, NDUFA5, NDUFA6, NDUFA7, NDUFA9, NDUFAB1, NDUFAF3, NDUFAF4, NDUFB1, NDUFB10, NDUFB11, NDUFB2, NDUFB3, NDUFB5, NDUFB6, NDUFB7, NDUFB9, NDUFC1, NDUFC2, NDUFS1, NDUFS2, NDUFS3, NDUFS4, NDUFS5, NDUFS6, NDUFS7, NDUFS8, NDUFV1, NDUFV2, NDUFV3, NEBL, NECAP2, NECTIN1, NECTIN2, NEDD9, NELFCD, NELFE, NEMF, NENF, NET1, NFATC1, NFATC3, NFE2L1, NFE2L2, NFIA, NFIB, NFIC, NFIX, NFKB1, NFKBIA, NFU1, NFYC, NGDN, NHP2, NHSL3, NINJ1, NIP7, NIT2, NKTR, NME1, NME3, NMT1, NOAZFP, NOB1, NOL7, NONO, NOP16, NOP53, NOP56, NOP58, NOPCHAP1, NOSIP, NPM1, NPM3, NPW, NR2C2AP, NR3C1, NR4A1, NRBP1, NRDC, NSA2, NSMAF, NSMCE1, NSMCE4A, NSRP1, NT5C, NT5C3B, NT5DC1, NTAN1, NUCB1, NUCB2, NUCKS1, NUCLEOLIN, NUDC, NUDCD2, NUDT1, NUDT14, NUDT2, NUDT21, NUDT3, NUDT4, NUDT5, NUMA1, NUPR1, NUTF2, NXF1, NXT1, OARD1, OAZ1, OAZ2, OCIAD1, ODC1, OFD1, OLA1, OLFM2, ORMDL2, OS9, OSBPL8, OSGEP, OST4, OSTC, OSTF1, OTUB1, OXA1L, OXLD1, P4HB, PA2G4, PABPC1, PABPN1, PAFAH1B1, PAFAH1B2, PAICS, PAIP1, PAIP2, PAK1IP1, PAK2, PALLD, PALMD, PAMR1, PAPSS1, PARK7, PARL, PARP1, PAWR, PAXX, PBDC1, PBRM1, PCBD1, PCBP2, PCM1, PCMT1, PCMTD1, PCNA, PCYOX1, PDAP1, PDCD10, PDCD2, PDCD4, PDCD5, PDCD6, PDCD6IP, PDCL3, PDHA1, PDHB, PDIA3, PDIA4, PDIA6, PDLIM2, PDLIM4, PDLIM5, PDPN, PDS5A, PDZK1IP1, PDZRN3, PEBP1, PEMT, PER1, PER2, PERP, PET100, PEX39, PFDN1, PFDN2, PFDN4, PFDN6, PFKL, PFN1, PGAM1, PGAP2, PGK1, PGLS, PGM1, PGRMC2, PHB1, PHB2, PHF14, PHF20, PHF20L1, PHGDH, PHIP, PHLDA3, PHYHD1, PIGC, PIGP, PIGT, PIGX, PIK3IP1, PIK3R1, PIM3, PIN4, PINK1, PITHD1, PITPNB, PKP1, PKP3, PLA2G12A, PLD3, PLEC, PLEKHF2, PLEKHJ1, PLGRKT, PLK2, PLK3, PLP2, PLPP1, PLPP2, PLRG1, PLS3, PLXNB1, PMF1, PMPCB, PNISR, PNKD, PNN, PNRC1, PNRC2, POLD2, POLDIP2, POLE3, POLR1D, POLR1F, POLR1H, POLR2B, POLR2E, POLR2G, POLR2I, POLR2J3, POLR2K, POLR2L, POMP, POP5, PPA1, PPA2, PPCS, PPHLN1, PPIA, PPIC, PPIG, PPIH, PPIL3, PPM1A, PPM1B, PPM1G, PPME1, PPP1CA, PPP1CB, PPP1CC, PPP1R11, PPP1R12A, PPP1R13L, PPP1R14B, PPP1R14C, PPP1R15A, PPP1R16A, PPP1R2, PPP1R35, PPP1R7, PPP2CA, PPP2R2A, PPP2R5C, PPP3CA, PPP3CB, PPP4C, PPP6C, PPT1, PRCC, PRCP, PRDX1, PRDX2, PRDX3, PRDX4, PRDX5, PRDX6, PRELID1, PRELID3B, PRKAR1A, PRKAR1B, PRKCSH, PRKRA, PRMT1, PRMT2, PRNP, PRP4K, PRPF18, PRPF19, PRPF31, PRPF38A, PRPF40A, PRPF6, PRPF8, PRPS2, PRPSAP1, PRR13, PRR9, PRRG4, PRXL2A, PSAP, PSAT1, PSENEN, PSIP1, PSMA1, PSMA2, PSMA5, PSMA7, PSMB1, PSMB2, PSMB3, PSMB4, PSMB5, PSMB6, PSMB8, PSMC1, PSMC2, PSMC3, PSMC4, PSMC5, PSMC6, PSMD1, PSMD11, PSMD12, PSMD13, PSMD14, PSMD3, PSMD4, PSMD6, PSMD7, PSMD8, PSMD9, PSME1, PSME2, PSME3IP1, PSME4, PSMF1, PSMG1, PSMG2, PSMG3, PSPC1, PTBP1, PTDSS1, PTGES3, PTGFRN, PTGR1, PTHLH, PTMA, PTMS, PTOV1, PTP4A1, PTP4A2, PTPN14, PTPRF, PTRH1, PTRHD1, PTTG1, PTTG1IP, PUF60, PUM3, PURA, PURB, PWP1, PXMP2, PYCR2, PYGB, PYURF, QDPR, QKI, QTRT1, RAB10, RAB11B, RAB13, RAB14, RAB18, RAB1A, RAB1B, RAB25, RAB34, RAB3GAP1, RAB4A, RAB5C, RAB5IF, RAB6A, RAB7A, RAB7B, RAB9A, RABAC1, RABGGTB, RAC1, RAD21, RAD23A, RAD23B, RAE1, RALA, RALB, RALY, RAMAC, RAN, RANBP1, RANBP2, RAP1A, RAP1B, RARS1, RARS2, RBBP7, RBFA, RBIS, RBM3, RBM42, RBM6, RBM7, RBM8A, RBMX2, RBP1, RBPJ, RBX1, RCAN1, RCC1L, RCHY1, RCN1, RCN2, RDH14, REEP5, REL, RELB, REST, REX1BD, RFX2, RGCC, RGMA, RGS10, RHBDD2, RHEB, RHOA, RHOB, RHOC, RHOD, RIC3, RIDA, RILPL2, RIN2, RING1, RIOK1, RNASEH2B, RNASEH2C, RND3, RNF10, RNF11, RNF126, RNF139, RNF145, RNF149, RNF181, RNF19A, RNF5, RNF7, RNH1, RNPEP, RNPS1, RO60, ROCK1, RPA1, RPAIN, RPF1, RPF2, RPL10, RPL10A, RPL11, RPL12, RPL13, RPL13A, RPL14, RPL15, RPL17, RPL18, RPL18A, RPL19, RPL21, RPL22, RPL22L1, RPL23, RPL23A, RPL24, RPL26, RPL26L1, RPL28, RPL3, RPL30, RPL31, RPL32, RPL35, RPL36, RPL36A, RPL36AL, RPL37, RPL37A, RPL39, RPL39L, RPL4, RPL41, RPL6, RPL7, RPL7L1, RPL8, RPL9, RPLP1, RPLP2, RPN1, RPN2, RPP25L, RPS10, RPS12, RPS13, RPS14, RPS15, RPS15A, RPS16, RPS17, RPS18, RPS19, RPS19BP1, RPS2, RPS20, RPS21, RPS23, RPS24, RPS25, RPS26, RPS27, RPS27A, RPS27L, RPS28, RPS29, RPS3, RPS3A, RPS5, RPS8, RPS9, RPSA, RRAGA, RRM1, RRP7A, RRS1, RSBN1L, RSF1, RSL1D1, RSL24D1, RSRC2, RSU1, RTF1, RTF2, RTKN, RTL8A, RTN4, RTRAF, RUVBL1, RUVBL2, RWDD1, RWDD4, RXRA, RXYLT1, S100A1, S100A10, S100A11, S100A13, S100A16, S100A2, S100A3, S100A4, S100A6, S100A7, S100A8, S100A9, SAA1, SACK1D, SACK1H, SAFB, SAMM50, SAP18, SAP30BP, SAR1A, SARAF, SAT1, SAT2, SBSN, SBSPON, SCAF11, SCAMP3, SCAMP4, SCAND1, SCARB2, SCO2, SCOC, SCP2, SCPEP1, SCRN2, SCUBE2, SDC1, SDC2, SDC4, SDCBP, SDCCAG8, SDF4, SDHAF2, SDHAF3, SDHB, SDHC, SDHD, SDR16C5, SEC11A, SEC13, SEC31A, SEC61B, SEC61G, SEC63, SELENBP1, SELENOH, SELENOK, SELENOM, SELENOP, SELENOS, SELENOT, SELENOW, SEPHS1, SERBP1, SERF2, SERGEF, SERINC1, SERINC3, SERP1, SERPINB5, SERPINF1, SERPINH1, SERTAD4, SESN1, SESN3, SET, SF1, SF3B1, SF3B2, SF3B4, SF3B6, SFN, SFPQ, SFT2D1, SGCE, SGK1, SH3BGRL, SH3BGRL3, SH3GLB1, SH3YL1, SHARPIN, SHISA5, SIAH1, SIRAL2, SIRT2, SIVA1, SKIC8, SKP1, SLBP, SLC25A11, SLC25A3, SLC25A37, SLC25A39, SLC25A6, SLC27A6, SLC2A1, SLC2A4RG, SLC35A1, SLC35B1, SLC38A2, SLC38A5, SLC39A1, SLC3A2, SLC43A3, SLC44A1, SLC44A2, SLC66A2, SLC66A3, SLC71A1, SLC75A1, SLCO3A1, SLPI, SLTM, SLU7, SMAD5, SMARCA2, SMARCA4, SMARCB1, SMARCD2, SMARCE1, SMC1A, SMC3, SMDT1, SMIM15, SMIM20, SMIM26, SMIM30, SMIM7, SMOC2, SMS, SMU1, SNAI2, SNAPC5, SNAPIN, SNF8, SNRNP200, SNRNP35, SNRNP40, SNRNP70, SNRPA, SNRPA1, SNRPB, SNRPB2, SNRPC, SNRPD1, SNRPE, SNRPF, SNRPG, SNRPN, SNW1, SNX17, SNX2, SNX3, SOCS3, SOD1, SOD2, SON, SOSTDC1, SOX15, SOX4, SOX7, SOX9, SPAG7, SPARC, SPCS1, SPG21, SPG7, SPIDR, SPINT2, SPPL3, SPRR1B, SPSB3, SPTBN1, SPTSSA, SPTSSB, SRA1, SRD5A1, SREK1, SREK1IP1, SRM, SRP14, SRP19, SRP54, SRP68, SRP72, SRP9, SRRM1, SRRM2, SRSF1, SRSF10, SRSF11, SRSF2, SRSF3, SRSF4, SRSF5, SRSF6, SRSF7, SRSF9, SS18, SS18L2, SSB, SSBP1, SSBP3, SSNA1, SSR1, SSR2, SSR3, SSRP1, SSU72, ST14, STARD7, STIM2, STIP1, STMN1, STMP1, STOML2, STRAP, STUB1, STX10, STX12, STX16, STX4, STX8, STXBP2, SUCLG2, SUGT1, SUMF2, SUMO1, SUMO2, SUMO3, SUN1, SUPT16H, SUPT5H, SURF1, SVBP, SVIL, SYAP1, SYF2, SYNCRIP, SYNE2, SYNGR1, SYNGR2, SYPL1, SYTL1, SZRD1, TACSTD2, TADA3, TAF12, TAF1D, TAF7, TAF9, TAGLN2, TALDO1, TAPBP, TAPBPL, TARDBP, TATDN1, TAX1BP1, TBC1D10A, TBCA, TCEA1, TCEA2, TCEAL1, TCEAL5, TCEAL9, TCF25, TCF4, TCP1, TECR, TENM2, TENT5B, TEX264, TFAP2A, TFAP2C, TFDP1, TFG, TGFB1I1, TGIF1, THAP4, THBS2, THOC6, THOC7, THRAP3, THYN1, TIAL1, TIMM10, TIMM9, TIMMDC1, TIMP3, TINF2, TKT, TLE4, TLE5, TM2D3, TM4SF1, TM7SF3, TMA16, TMBIM1, TMBIM4, TMBIM6, TMCO1, TMED1, TMED10, TMED2, TMED3, TMED9, TMEM101, TMEM106C, TMEM11, TMEM123, TMEM126A, TMEM128, TMEM134, TMEM147, TMEM14B, TMEM14C, TMEM167A, TMEM179B, TMEM18, TMEM183A, TMEM203, TMEM205, TMEM208, TMEM219, TMEM230, TMEM237, TMEM243, TMEM256, TMEM258, TMEM259, TMEM33, TMEM43, TMEM45A, TMEM54, TMEM59, TMEM70, TMEM79, TMEM80, TMEM87A, TMEM91, TMEM98, TMEM9B, TMPRSS6, TMSB10, TMSB4X, TMX2, TNFAIP8, TNFRSF12A, TNFRSF18, TNFRSF1A, TNFSF10, TNRC6B, TNS4, TOB1, TOMM22, TOMM40, TOMM5, TOMM7, TOP1, TOPORS, TOX4, TP53AIP1, TP53I13, TPD52L1, TPD52L2, TPGS1, TPGS2, TPM1, TPM3, TPM4, TPPP3, TPRKB, TPT1, TRA2A, TRABD, TRADD, TRAFD1, TRAM1, TRAP1, TRAPPC1, TRAPPC2L, TRIM28, TRIM29, TRIM47, TRIM56, TRIP6, TRIR, TRMT10C, TRUB2, TSC22D1, TSC22D3, TSC22D4, TSEN34, TSFM, TSG101, TSHZ2, TSLIG1, TSN, TSNAX, TSPAN13, TSPAN14, TSPAN4, TSPAN9, TSPO, TSPYL1, TSR2, TSR3, TSSC4, TTC1, TTC19, TTC3, TTC32, TUBA1A, TUBA1B, TUBA1C, TUBA4A, TUBB2A, TUBB4B, TUBGCP2, TUFT1, TULP3, TUSC1, TUSC3, TWF2, TXN, TXN2, TXNDC12, TXNDC15, TXNDC17, TXNDC9, TXNIP, TXNL1, TXNL4A, UBA1, UBA2, UBA6, UBALD2, UBB, UBC, UBE2B, UBE2D2, UBE2D3, UBE2E1, UBE2G2, UBE2I, UBE2J2, UBE2L3, UBE2N, UBE2Q2, UBE2V2, UBE3A, UBL5, UBL7, UBQLN2, UBXN1, UBXN4, UBXN6, UCHL3, UFD1, UFSP2, UPF3A, UQCC2, UQCC3, UQCC5, UQCR10, UQCR11, UQCRB, UQCRC1, UQCRFS1, UQCRH, URI1, UROD, USE1, USO1, USP14, USP16, USP47, UTP11, UTP18, UTP3, UXS1, UXT, VAMP2, VAPA, VASP, VAV3, VDAC2, VDAC3, VIM, VKORC1, VMA22, VMP1, VNN1, VPS25, VPS28, VPS29, VPS35, VPS36, VPS37B, VPS4B, VPS51, VSIR, VSNL1, WAC, WASHC3, WBP2, WBP4, WDR1, WDR18, WDR74, WEE1, WIPI2, WNK1, WNT10A, WNT16, WTAP, XBP1, XPC, XRCC5, XRCC6, XRN2, YBEY, YBX1, YBX3, YDJC, YEATS4, YIF1A, YIPF2, YIPF3, YIPF4, YME1L1, YPEL5, YTHDC1, YWHAG, YWHAH, YWHAQ, YWHAZ, ZBED1, ZBED11, ZC3H11A, ZC3H12A, ZC3H13, ZC3H14, ZC3H15, ZCCHC17, ZCRB1, ZDHHC1, ZFAND1, ZFAND5, ZFAND6, ZFP36, ZFP36L1, ZFP36L2, ZFTRAF1, ZG16B, ZKSCAN1, ZMAT2, ZNF146, ZNF207, ZNF22, ZNF32, ZNF414, ZNF430, ZNF511, ZNF580, ZNF622, ZNF706, ZNG1A, ZNG1B, ZNHIT1, ZNHIT3, ZNRD2, ZRANB2, ZSCAN18, ZSWIM7, ZYX
